Paper: PMC12218102
Source: Rummagene, which extracts columns of genes from supplementary tables. Genes are given as human symbols even where the study used another organism, and not in the table's order.

Column: 41598_2025_3824_MOESM1_ESM.pdf-0-Gene
Genes (29): PRKDC, LIG1, TP53BP1, XRCC5, RAD54L, MRE11, XRCC1, RAD50, BRCA1, OGG1, LIG4, ERCC1, CHEK1, PARP2, RAD51, CHEK2, PARP1, BRCA2, XRCC4, ATR, H2AX, XRCC2, LIG3, XRCC6, MSH3, MSH2, ATM, PARP3, XRCC3
